Paper: PMC8278573
Source: Rummagene, which extracts columns of genes from supplementary tables. Genes are given as human symbols even where the study used another organism, and not in the table's order.

Column: Table_4.XLSX-Yellowbrowmagenta_edges-fromNode
Caption: = 3.3. Following the same steps mentioned previously (the edge file “Yellowbrowmagenta.edges” seen in **Supplementary File 4**)  Click here for additional data file
Genes (25): RREB1 INPP5J GPR22 NDUFA13 FGF11 CLEC14A MLLT1 HLA-B KLF3 CHCHD10 MARVELD1 CTNNA1 ME2 RPL3L BAZ2A ATP2A2 SLC4A4 MYPN PSMB7 INHA CDK14 S100A1 SEC31A LOXL1 MYH6

Column: Table_4.XLSX-Yellowbrowmagenta_edges-toNode
Caption: = 3.3. Following the same steps mentioned previously (the edge file “Yellowbrowmagenta.edges” seen in **Supplementary File 4**)  Click here for additional data file
Genes (42): PDK1 KDR MAGI1 TSPAN7 UQCRC2 WNK1 NDUFC1 ROGDI PKD2 WDTC1 IGFBP3 PRKCD UQCRC1 SPP1 SUCLG1 NDUFV2 ULK4 JPH1 FAM43A OPA3 NDUFB5 VWF RBFOX1 PLEKHF1 TADA2B PPL VIPR2 FAABTP LRRC49 SLC4A4 NLRC5 MYO5A TIPE1 PREX2 UBE2Z NDUFB8 SRPX2 TNPO3 HAND2 TXN2 CHST7 MRPL12

Column: Table_3.XLSX-Blueyellow_edges-fromNode
Caption: connections between genes with association evidence by TOM. In LAA, the edge file “Blueyellow.edges” (**Supplementary File 3**)  Click here for additional data file
Genes (25): HOGA1 KLF12 CDC14B ADCY6 STRN PAFAH1B2 ADORA1 SYNE2 HSF2 ERBB2 GPR22 CELSR2 MYPN HIVEP3 FGF7 INPP5J CCDC141 MYH7 PPP1R12C PACSIN3 KCNN2 HERC4 CLTC FNDC3B PBXIP1

Column: Table_3.XLSX-Blueyellow_edges-toNode
Caption: connections between genes with association evidence by TOM. In LAA, the edge file “Blueyellow.edges” (**Supplementary File 3**)  Click here for additional data file
Genes (92): GALNT16 GPR22 COPG1 R3HDM2 NEK7 HDLBP WWP1 UBE2QL1 SYNE2 TMEM71 SNX22 TSC22D1 MYBPHL PLEKHA2 PPP1R12C PACSIN3 SLC6A6 DUSP3 LRSAM1 ERLEC1 LRRC32 NFIC SOSTDC1 SMYD2 PIGT SRPK2 PDK1 SPRYD3 MICAL2 RPL4 UBE2Q2 RPL5 USP46 PRKAR1A KCTD9 PPP1R1A ROR1 SYNE1 OSR1 VPS8 STRN SYT13 SUSD4 MYH7 NPPB SKIC3 KCNN2 MFSD11 PLEKHB2 PARM1 PRDX1 PTPN14 MPHOSPH8 PBXIP1 SBK3 USP25 PRDM5 GSE1 KAT2B LRRFIP1 ZMYND11 POF1B PGAM1 LAPTM4B SORBS2 HOGA1 WBP11 SMAP1 WSB2 SLC9D1 NR2F1 PIK3R1 SLC6A8 PYGM TRAPPC12 PDE1C MAFK TSC1 PTDSS1 DLG1 COPA LDAF1 PIK3C2A SRPX PLCD3 INPP5J MYPN RPS6KA2 GFPT1 TSPAN12 WLS XPR1

Column: Table_1.XLSX-Primers-Symbol
Caption: human LAA by real-time quantitative polymerase chain reaction (RT-qPCR). All primers are shown in **Supplementary File 1**  Click here for additional data file
Genes (7): HERC4 MYPN LOXL1 GAPDH MYH7 PBXIP1 ERBB2
